Paper: PMC6345973
Gene lists read by software from the paper's tables and supplementary files (Rummagene). Names were converted to human gene symbols, whatever the organism studied; row order is not kept.

Column: 41467_2018_8152_MOESM3_ESM.xlsx-Supplementary_Data_1-Symbol
Caption: Integrated analysis of gene expression profiles upon XBP**1**  Supplementary Data 1
Genes (665): ABCF3 ABHD14B ABHD3 ABT1 ACSM3 ADAM17 AEN AFMID AGR2 AIFM2 AKAP17A AKAP19 AKAP8 AKR1A1 ALDOC ALG11 ALG2 ANG ANKHD1 ANKRD36 ANKRD36B ANKRD37 AP3M1 AP4B1 APIP ARCN1 ARF1 ARF4 ARFGAP1 ARFGAP3 ARFIP2 ARID3B ARL1 ARL5B ARMCX3 ARMCX5 ARMCX6 ARPP19 ASAP1 ASCC1 ATG12 ATG13 ATL2 ATL3 ATOH8 ATP10A ATP11A ATP5MC1 ATP5PB ATP6V1D ATP8B2 ATXN3 B3GALT6 B9D1 BAG3 BAIAP2 BET1 BET1L BHLHA15 BIRC2 BLOC1S3 BLOC1S4 BNIP3 BNIP3L BORA BORCS6 BTN3A1 BTN3A2 BTN3A3 BZW2 C17orf100 C17orf107 C19orf67 C22orf39 C2CD2L CALU CAMSAP1 CAND1 CANT1 CAPZA2 CATSPERH CCDC117 CCDC15 CCDC163 CCDC167 CCDC191 CCDC85C CCND1 CCNG2 CCNO CCNT1 CCNYL1 CD164 CDC25A CDC37L1 CDC50A CDC6 CDH15 CDK20 CDK5RAP3 CDKN1B CDR2 CETN2 CFAP61 CHPF CHPF2 CHRNB1 CHRNE CKAP4 CLCC1 CMPK1 CNOT11 CNPY2 COG3 COPA COPB2 COPE COPG1 CREB3L2 CREB3L4 CRELD2 CSRNP1 CTDSP2 CUL4B CYB561D2 DAD1 DCP1A DDHD2 DDTL DDX41 DEDD2 DENND6A DERL1 DERL2 DERL3 DFFA DHDDS DHFR2 DHX29 DHX40 DNAJA2 DNAJB9 DNAJC10 DNAJC25 DNAJC3 DNAL1 DORIP1 DPAGT1 DQX1 DUSP2 DXO DYNC1LI2 DYNLT2 E2F4 EDEM1 EDEM2 EDEM3 EFNA4 EHD1 EIF1AD EIF2AK2 EIF2AK3 EIF3D EIF4A1 EMC7 ENTPD3 ENTPD4 ENTPD7 EOLA1 EPC2 EPM2AIP1 ERCC5 ERCC6L ERLEC1 ERO1A ERO1B ERVK3-1 EXOC8 EXTL2 F11R FAM114A2 FAM174B FARSA FBH1 FBXO16 FBXO5 FEN1 FICD FKBP11 FKBP14 FKBP2 FNDC3A FTSJ1 FZD2 G6PD GALK2 GBE1 GBP3 GCC1 GCH1 GCHFR GDPD1 GFPT1 GID4 GLE1 GMPPA GMPPB GOLGA1 GOLGA2 GOLGA5 GOLGB1 GOLPH3L GOLT1B GORASP2 GOSR2 GPAT4 GPATCH11 GPHRA GPHRB GPRASP1 GTF2B H2BC13 H2BC15 H2BC26 HBP1 HBS1L HERPUD1 HID1 HILPDA HINFP HLA-DMA HM13 HMBOX1 HOOK2 HSD17B8 HSDL2 HSPA13 HSPA6 HYOU1 HYPK IDH3A IER3IP1 IFI27L1 IFI44 IFIT1 IFIT2 IFIT3 IFT27 IKBIP IL6R INTS5 ISG20 IVNS1ABP JMJD6 KBTBD8 KCNAB1 KCTD10 KCTD20 KCTD21 KCTD5 KDELR2 KDELR3 KDM3A KDM6A KHDC4 KIF16B KLB KLHDC2 KLHL31 KLK2 KLK4 KRT18 KRTCAP2 LARP1B LCP1 LIN52 LIPA LMAN1 LNP1 LNPEP LRRC59 LTAP1 LYPLA2 LYSMD3 LZTFL1 MAGEA11 MAGEF1 MAGT1 MAPK15 MAPK3 MARCHF1 MCFD2 MCUR1 MEAK7 MED20 MESD MFSD2A MGAT1 MGAT2 MIEF1 MIS12 MKRN2OS MLEC MMACHC MMGT1 MMP13 MOGS MORF4L1 MPP2 MPV17L2 MPZL2 MRPL55 MSTO1 MTFP1 MTHFD2 MTHFD2L MTUS2 MYADM MYDGF NANS NAP1L3 NBPF3 NDEL1 NDRG3 NDUFS2 NFATC2IP NFX1 NFXL1 NGDN NMT1 NONO NR4A2 NRBF2 NSA2 NSD2 NSUN3 NT5C3B NTAQ1 NUBP2 NUBPL NUCB2 NUS1 OAS1 OPN1SW ORAI2 ORC1 ORMDL1 OSBP OSCP1 OSGIN1 OSGIN2 OSTC OVOL1 OXSM P2RX7 P4HB PARK7 PARL PARP1 PARS2 PCLAF PCYT1A PDE4DIP PDHX PDIA5 PDPK1 PDXDC1 PDXK PEBP4 PEX19 PFDN1 PFKFB2 PFN2 PGAM1 PGBD4 PGM3 PGP PHKB PIERCE2 PIGC PIGP PIP4P1 PLCG1 PLPP5 PM20D2 PMEL PMM2 POLG2 POLQ POLR1B POLR3B POP5 POP7 PPAT PPIB PPM1F PPM1K PRDX4 PREB PRLR PRNP PRRC1 PRSS16 PRSS53 PTPRE PURB QPCTL RAB1A RAB33B RAB7A RABAC1 RAD51 RAD9A RANBP9 RANGAP1 RAPGEF5 RASA3 RBM28 RECQL RGS16 RGS4 RIOK2 RIT1 RNASEH1 RNF113A RNF144B RNF181 RNF4 RNMT RORC RPL19 RPL36AL RPN1 RPN2 RPS7 RRAS RRBP1 RRM2 RSRP1 RUMY1 RWDD2A RXRA SACM1L SAMD12 SAP18 SARM1 SCARB2 SCML1 SDE2 SDF2L1 SDHD SEC11C SEC13 SEC22A SEC22B SEC23B SEC24A SEC24C SEC24D SEC31A SEC61A1 SEC61B SEC61G SEC63 SEL1L SELENOK SELENOM SELENOP SELENOS SERAC1 SERINC1 SERP1 SF3B5 SFXN3 SGK2 SGSM1 SH3TC1 SHC1 SHCBP1 SHLD2 SLC10A7 SLC22A31 SLC25A22 SLC25A25 SLC25A28 SLC25A42 SLC30A6 SLC30A7 SLC31A2 SLC33A1 SLC35A2 SLC35B1 SLC35B4 SLC35C1 SLC35F5 SLC37A3 SLC39A7 SLC45A3 SLC50A1 SLC52A2 SLC5A6 SLC67A2 SMAD2 SMIM13 SMIM14 SND1 SNX22 SNX4 SPCS2 SPCS3 SPECC1L SPRYD3 SPTBN4 SPTLC2 SRP19 SRP68 SRP72 SRPRA SRPRB SS18L2 SSR1 SSR2 SSR3 SSR4 ST6GALNAC1 ST6GALNAC4 STARD5 STBD1 STT3A STX5 STX7 SUCO SURF4 SYNJ1 SYP SYVN1 TADA1 TBC1D30 TBC1D8B TBCEL TBL2 TCAF2 TCAIM TCEAL8 TCEAL9 TCTN3 TDG TECPR1 TES TFB2M TGDS THAP5 TIGD7 TIMM17A TIRAP TLCD3A TLX2 TM2D3 TM9SF1 TMC3 TMCO6 TMED10 TMED2 TMED5 TMED7 TMED9 TMEM125 TMEM135 TMEM143 TMEM14A TMEM170A TMEM182 TMEM198 TMEM214 TMEM242 TMEM258 TMEM263 TMEM39A TMEM87B TMEM9 TMF1 TMPRSS2 TMX3 TPD52 TRAM1 TRIM27 TRIM5 TRIM52 TRIP13 TRPM4 TRPM8 TSPAN13 TSPYL2 TTC8 TUBG1 TULP3 TVP23B TVP23C TXLNA TXNDC11 TXNDC15 UAP1 UBAC2 UBE2J1 UBE2L6 UBN2 UFL1 UFM1 UGCG ULBP2 UNC119B UNC13B USO1 USP10 UTP14C VAMP2 VAMP3 VASN VCF1 VKORC1L1 VPS35 VPS54 WDR5B WFS1 WHR1 WIPI1 WWC3 XDH YIF1B YIPF5 YOD1 YRDC YTHDF1 ZBED4 ZBED8 ZBTB6 ZBTB8A ZDBF2 ZDHHC23 ZFAND2A ZFP37 ZMYM6 ZNF215 ZNF222 ZNF331 ZNF417 ZNF432 ZNF440 ZNF449 ZNF519 ZNF526 ZNF547 ZNF550 ZNF587B ZNF614 ZNF616 ZNF622 ZNF648 ZNF697 ZNF70 ZNF791 ZNF805 ZNF841 ZRANB2 ZSWIM1

Column: 41467_2018_8152_MOESM3_ESM.xlsx-Supplementary_Data_1-EnsemblID
Caption: Integrated analysis of gene expression profiles upon XBP**1**  Supplementary Data 1
Genes (665): ABCF3 ABHD14B ABHD3 ABT1 ACSM3 ADAM17 AEN AFMID AGR2 AIFM2 AKAP17A AKAP19 AKAP8 AKR1A1 ALDOC ALG11 ALG2 ANG ANKHD1 ANKRD36 ANKRD36B ANKRD37 AP3M1 AP4B1 APIP ARCN1 ARF1 ARF4 ARFGAP1 ARFGAP3 ARFIP2 ARID3B ARL1 ARL5B ARMCX3 ARMCX5 ARMCX6 ARPP19 ASAP1 ASCC1 ATG12 ATG13 ATL2 ATL3 ATOH8 ATP10A ATP11A ATP5MC1 ATP5PB ATP6V1D ATP8B2 ATXN3 B3GALT6 B9D1 BAG3 BAIAP2 BET1 BET1L BHLHA15 BIRC2 BLOC1S3 BLOC1S4 BNIP3 BNIP3L BORA BORCS6 BTN3A1 BTN3A2 BTN3A3 BZW2 C17orf100 C17orf107 C19orf67 C22orf39 C2CD2L CALU CAMSAP1 CAND1 CANT1 CAPZA2 CATSPERH CCDC117 CCDC15 CCDC163 CCDC167 CCDC191 CCDC85C CCND1 CCNG2 CCNO CCNT1 CCNYL1 CD164 CDC25A CDC37L1 CDC50A CDC6 CDH15 CDK20 CDK5RAP3 CDKN1B CDR2 CETN2 CFAP61 CHPF CHPF2 CHRNB1 CHRNE CKAP4 CLCC1 CMPK1 CNOT11 CNPY2 COG3 COPA COPB2 COPE COPG1 CREB3L2 CREB3L4 CRELD2 CSRNP1 CTDSP2 CUL4B CYB561D2 DAD1 DCP1A DDHD2 DDTL DDX41 DEDD2 DENND6A DERL1 DERL2 DERL3 DFFA DHDDS DHFR2 DHX29 DHX40 DNAJA2 DNAJB9 DNAJC10 DNAJC25 DNAJC3 DNAL1 DORIP1 DPAGT1 DQX1 DUSP2 DXO DYNC1LI2 DYNLT2 E2F4 EDEM1 EDEM2 EDEM3 EFNA4 EHD1 EIF1AD EIF2AK2 EIF2AK3 EIF3D EIF4A1 EMC7 ENTPD3 ENTPD4 ENTPD7 EOLA1 EPC2 EPM2AIP1 ERCC5 ERCC6L ERLEC1 ERO1A ERO1B ERVK3-1 EXOC8 EXTL2 F11R FAM114A2 FAM174B FARSA FBH1 FBXO16 FBXO5 FEN1 FICD FKBP11 FKBP14 FKBP2 FNDC3A FTSJ1 FZD2 G6PD GALK2 GBE1 GBP3 GCC1 GCH1 GCHFR GDPD1 GFPT1 GID4 GLE1 GMPPA GMPPB GOLGA1 GOLGA2 GOLGA5 GOLGB1 GOLPH3L GOLT1B GORASP2 GOSR2 GPAT4 GPATCH11 GPHRA GPHRB GPRASP1 GTF2B H2BC13 H2BC15 H2BC26 HBP1 HBS1L HERPUD1 HID1 HILPDA HINFP HLA-DMA HM13 HMBOX1 HOOK2 HSD17B8 HSDL2 HSPA13 HSPA6 HYOU1 HYPK IDH3A IER3IP1 IFI27L1 IFI44 IFIT1 IFIT2 IFIT3 IFT27 IKBIP IL6R INTS5 ISG20 IVNS1ABP JMJD6 KBTBD8 KCNAB1 KCTD10 KCTD20 KCTD21 KCTD5 KDELR2 KDELR3 KDM3A KDM6A KHDC4 KIF16B KLB KLHDC2 KLHL31 KLK2 KLK4 KRT18 KRTCAP2 LARP1B LCP1 LIN52 LIPA LMAN1 LNP1 LNPEP LRRC59 LTAP1 LYPLA2 LYSMD3 LZTFL1 MAGEA11 MAGEF1 MAGT1 MAPK15 MAPK3 MARCHF1 MARS2 MCFD2 MCUR1 MEAK7 MED20 MESD MFSD2A MGAT1 MGAT2 MIEF1 MIS12 MKRN2OS MLEC MMACHC MMGT1 MMP13 MOGS MORF4L1 MPP2 MPV17L2 MPZL2 MRPL55 MSTO1 MTFP1 MTHFD2 MTHFD2L MTUS2 MYADM MYDGF NANS NAP1L3 NBPF3 NDEL1 NDRG3 NDUFS2 NFATC2IP NFX1 NFXL1 NGDN NMT1 NONO NR4A2 NRBF2 NSA2 NSD2 NSUN3 NT5C3B NTAQ1 NUBP2 NUBPL NUCB2 NUS1 OAS1 OPN1SW ORAI2 ORC1 ORMDL1 OSBP OSCP1 OSGIN1 OSGIN2 OSTC OVOL1 OXSM P2RX7 P4HB PARK7 PARL PARP1 PARS2 PCLAF PCYT1A PDE4DIP PDHX PDIA5 PDXDC1 PDXK PEBP4 PEX19 PFDN1 PFKFB2 PFN2 PGAM1 PGBD4 PGM3 PGP PHKB PIERCE2 PIGC PIGP PIP4P1 PLCG1 PLPP5 PM20D2 PMEL PMM2 POLG2 POLQ POLR1B POLR3B POP5 POP7 PPAT PPIB PPM1F PPM1K PRDX4 PREB PRLR PRNP PRRC1 PRSS16 PRSS53 PTPRE PURB QPCTL RAB1A RAB33B RAB7A RABAC1 RAD51 RAD9A RANBP9 RANGAP1 RAPGEF5 RASA3 RBM28 RECQL RGS16 RGS4 RIOK2 RIT1 RNASEH1 RNF113A RNF144B RNF181 RNF4 RNMT RORC RPL19 RPL36AL RPN1 RPN2 RPS7 RRAS RRBP1 RRM2 RSRP1 RUMY1 RWDD2A RXRA SACM1L SAMD12 SAP18 SARM1 SCARB2 SCML1 SDE2 SDF2L1 SDHD SEC11C SEC13 SEC22A SEC22B SEC23B SEC24A SEC24C SEC24D SEC31A SEC61A1 SEC61B SEC61G SEC63 SEL1L SELENOK SELENOM SELENOP SELENOS SERAC1 SERINC1 SERP1 SF3B5 SFXN3 SGK2 SGSM1 SH3TC1 SHC1 SHCBP1 SHLD2 SLC10A7 SLC22A31 SLC25A22 SLC25A25 SLC25A28 SLC25A42 SLC30A6 SLC30A7 SLC31A2 SLC33A1 SLC35A2 SLC35B1 SLC35B4 SLC35C1 SLC35F5 SLC37A3 SLC39A7 SLC45A3 SLC50A1 SLC52A2 SLC5A6 SLC67A2 SMAD2 SMIM13 SMIM14 SND1 SNX22 SNX4 SPCS2 SPCS3 SPECC1L SPRYD3 SPTBN4 SPTLC2 SRP19 SRP68 SRP72 SRPRA SRPRB SS18L2 SSR1 SSR2 SSR3 SSR4 ST6GALNAC1 ST6GALNAC4 STARD5 STBD1 STT3A STX5 STX7 SUCO SURF4 SYNJ1 SYP SYVN1 TADA1 TBC1D30 TBC1D8B TBCEL TBL2 TCAF2 TCAIM TCEAL8 TCEAL9 TCTN3 TDG TECPR1 TES TFB2M TGDS THAP5 TIGD7 TIMM17A TIRAP TLCD3A TLX2 TM2D3 TM9SF1 TMC3 TMCO6 TMED10 TMED2 TMED5 TMED7 TMED9 TMEM125 TMEM135 TMEM143 TMEM14A TMEM170A TMEM182 TMEM198 TMEM214 TMEM242 TMEM258 TMEM263 TMEM39A TMEM87B TMEM9 TMF1 TMPRSS2 TMX3 TPD52 TRAM1 TRIM27 TRIM5 TRIM52 TRIP13 TRPM4 TRPM8 TSPAN13 TSPYL2 TTC8 TUBG1 TULP3 TVP23B TVP23C TXLNA TXNDC11 TXNDC15 UAP1 UBAC2 UBE2J1 UBE2L6 UBN2 UFL1 UFM1 UGCG ULBP2 UNC119B UNC13B USO1 USP10 UTP14C VAMP2 VAMP3 VASN VCF1 VKORC1L1 VPS35 VPS54 WDR5B WFS1 WHR1 WIPI1 WWC3 XDH YIF1B YIPF5 YOD1 YRDC YTHDF1 ZBED4 ZBED8 ZBTB6 ZBTB8A ZDBF2 ZDHHC23 ZFAND2A ZFP37 ZMYM6 ZNF215 ZNF222 ZNF331 ZNF417 ZNF432 ZNF440 ZNF449 ZNF519 ZNF526 ZNF547 ZNF550 ZNF587B ZNF614 ZNF616 ZNF622 ZNF648 ZNF697 ZNF70 ZNF791 ZNF805 ZNF841 ZRANB2 ZSWIM1
